Gene lists read by software from the paper's tables and supplementary files (Rummagene). Names were converted to human gene symbols, whatever the organism studied; row order is not kept.

Genes (11): YBX3, PTBP1, HDGFL2, LRRFIP1, BRD3, THRAP3, TAF15, MECP2, NOTCH1, ATRX, GTF2I
Column: v1.xml-TABLE_2-Regulatory_factor

Genes (12): LIPG, ORM2, CREBRF, ALOX12B, INHBE, IL1RAP, TNNI2, SEL1L3, EPHX2, PRPF38B, C8B, ITGA1
Column: v1.xml-TABLE_3-Variable

Paper: PMC13574784
